Paper: PMC4503685
Source: Rummagene, which extracts columns of genes from supplementary tables. Genes are given as human symbols even where the study used another organism, and not in the table's order.

Column: pone.0126566.s003.xls-LBH589_vs_Blank_up-Unnamed_18
Caption: SK-NEP-1 cells, of which 8135 were differentially expressed in LBH589-treated SK-NEP-1 cells (Fig 6C, **S3 Dataset**)  Differentially Expressed LncRNAs upregulated in SK-NEP-1 cells treated with LBH589.(XLS)  Click here for additional data file
Genes (980): A1BG, A2M, AARD, ABCA12, ABHD16A, ABHD2, ACAT2, ACKR5, ACMSD, ACP5, ACTN3, ADAM15, ADAMTS13, ADAMTS16, ADAMTS17, ADAMTS18, ADARB1, ADGRL1, ADGRL3, ADGRV1, ADK, ADO, AFDN, AFMID, AFTPH, AGAP1, AHI1, AHNAK, AKAP13, AKR1C1, ALDH1L1, ALDH3B1, ANAPC5, ANKFY1, ANKRD11, ANKRD16, ANKRD34C, ANKRD36B, ANKRD42, ANKRD6, ANO6, AP3M2, APLP2, APOBEC3G, AQP2, AQP5, ARFRP1, ARHGAP15, ARHGAP42, ARHGAP5, ARHGEF10, ARHGEF26, ARHGEF4, ARHGEF5, ARHGEF7, ARL5B, ARMC2, ARMCX4, ASB3, ASCC3, ASH1L, ASIC2, ASMTL, ASRGL1, ATF7IP, ATG7, ATOX1, ATP11A, ATP13A3, ATP1A1, ATP2B1, ATP2B4, ATP6V0E2, ATXN1L, BAIAP2, BCAN, BCAR3, BCL11A, BCL7A, BCL7B, BDNF, BEGAIN, BIN3, BIRC5, BLM, BMP2K, BMP7, BMP8A, BMP8B, BMPR1B, BNIP3, BNIP3L, BRD2, BRD3, BRPF3, BSN, BTG1, BTG2, BUD23, C10orf71, C11orf96, C12orf56, C12orf75, C16orf46, C16orf95, C1orf52, C2orf68, CA11, CA2, CA3, CABLES1, CACYBP, CADM1, CALB2, CALCOCO1, CAMTA1, CASTOR2, CATSPERB, CAV1, CBR3, CBX7, CC2D2B, CCAR2, CCDC13, CCDC157, CCDC18, CCDC82, CCDC85A, CCDC85C, CCM2, CCND2, CCNG1, CCNQ, CCSAP, CD164, CD24, CD27, CDC123, CDC50A, CDH3, CDYL, CENPH, CENPP, CEP15, CEP295, CEP350, CEP83, CFAP418, CFAP58, CHD4, CHD9, CHKB, CHRM3, CHRNA5, CHRND, CHST2, CIAO2B, CKMT1B, CKMT2, CLASP1, CLK3, CLPB, CLSTN2, CLTC, CLXN, CMSS1, CMTM8, CNIH3, CNST, CNTNAP5, COG7, COL4A3, COL5A1, COL6A2, COLEC11, COP1, COQ10A, CORO1A, CPA6, CPB2, CPT1B, CPVL, CREM, CRIM1, CRISPLD2, CROT, CSAD, CSF2RA, CSRP3, CTTNBP2NL, CUX1, CYFIP2, CYP17A1, CYP1B1, CYP26C1, CYP2U1, CYP3A5, DACT2, DAGLA, DARS1, DBH, DCPS, DCTN1, DCUN1D2, DCXR, DDX39B, DEMA1, DENND1B, DENND2B, DENND4C, DENND6A, DEPTOR, DES, DFFA, DGKA, DHCR24, DHX35, DIPK1B, DISC1, DIXDC1, DLG2, DLX6, DMKN, DMTF1, DMXL1, DNAH3, DNAJB13, DNAJC25, DNAJC25-GNG10, DNAJC3, DNASE1L2, DNM3, DNPEP, DNTT, DPP10, DPP3, DSCAM, DSEL, DYRK2, DYRK3, E2F8, E4F1, ECE1, EDNRB, EDRF1, EFCAB13, EFCAB14, EFCAB6, EGFL7, EIF2AK3, EIF2B5, EIF4B, EIF4G2, ELAPOR1, ELMO2, EMC1, EMX2, ENDOU, ENPP4, ENTPD1, ENTPD2, EOLA2, EPB41L4A, EPGN, EPM2A, EPS15, ERCC6L2, ESRRB, EVL, EXOC7, EXOSC4, EXT1, EZR, FAM110A, FAM111A, FAM120A, FAM135A, FAM181A, FAM186B, FAM228B, FAM3D, FAM86B1, FAR2, FBP2, FBXL16, FBXO11, FBXO30, FCGR1A, FETUB, FHL2, FILIP1, FILIP1L, FIS1, FLVCR1, FMC1-LUC7L2, FN3KRP, FNDC10, FOCAD, FOXC2, FOXK2, FOXN3, FOXP1, FRG1, FRMD4A, FRMD6, FSD2, FSIP1, FUBP3, FUT8, G3BP1, GABRP, GALNT9, GAREM1, GAS6, GCC2, GCLC, GCSAML, GDAP1, GEN1, GGA3, GHSR, GINS4, GJA5, GJA9, GLRX5, GLS, GLTP, GLYCTK, GNAO1, GNAS, GNB5, GNG2, GOLGA8A, GOLM2, GOPC, GP1BB, GPATCH2, GPR75-ASB3, GPR84, GPT, GRB2, GRID2, GRK6, GRM3, GRM7, GRTP1, GSK3B, GSTM1, GTF2A1, GTF2H2C, GTF2H2C_2, GTSF1, H2AZ1, H2AZ2, H2BC18, H3-7, H3C8, H4C14, H4C15, HAND2, HDGFL3, HEATR5A, HECTD4, HECW1, HELLS, HERPUD2, HIF1A, HLF, HMBOX1, HMGCS1, HNF1A, HOXA10, HOXA11, HOXA13, HOXA2, HS3ST3B1, HS3ST5, HSD11B2, HSDL2, HSPA12A, HTR1A, HTR3E, ICMT, IDH1, IDI1, IFNAR2, IFNGR2, IFT27, IFT43, IFT88, IGSF6, IKBKB, IL10RA, IL17B, IL1R1, IL21, IL21R, IL32, IL6, IL6R, INAFM1, ING2, INO80, INO80B, INPP5A, INTS11, IQCH, IQCJ-SCHIP1, IRAG1, IRX4, ISL1, ISM1, ITFG1, ITGA3, ITGA5, ITGA6, ITPR2, ITSN2, JAKMIP1, JAKMIP3, JMJD1C, JMJD8, KALRN, KAZN, KCNAB1, KCNH1, KCNIP1, KCNJ10, KCNJ8, KCNK12, KCNMB2, KCTD11, KDM4A, KDM4C, KHDRBS2, KIF21B, KIFAP3, KLC2, KLHDC1, KLHDC9, KLHL7, KMT2A, KMT2E, KPNA3, KYAT1, LAP3, LBX2, LCMT1, LDLRAD4, LENG8, LHX1, LHX5, LHX8, LIMD1, LIN37, LMCD1, LMO1, LRP8, LRRC75A, LRRC9, LSAMP, LSM1, LSP1, LSS, LUC7L2, LYRM2, MACC1, MACROD2, MAD2L1, MAGOH, MAN2C1, MAP3K9, MAPK8IP1, MAPKAPK5, MAPKBP1, MAPRE2, MARCHF4, MARCHF6, MATN3, MAZ, MBTPS1, MCF2L, MCPH1, MCRIP2, MDGA1, MDN1, MED13L, MEDAG, MEF2C, METRN, METTL9, MICA, MICAL2, MICALL2, MINDY4, MIS18A, MKLN1, MLLT6, MMEL1, MMP25, MMP9, MNT, MNX1, MORC3, MOV10, MPC1, MRE11, MRPS30, MSI1, MSLN, MSTO1, MTCL1, MTERF4, MTHFD2L, MTHFSD, MTUS1, MTX3, MUC20, MVD, MXD1, MXI1, MYCBP, MYCN, MYG1, MYH1, MYH13, MYH2, MYH4, MYH7, MYH8, MYL12A, MYO1B, MYO1G, MYO5C, N4BP2L2, NAPA, NAV2, NCAPD2, NCAPD3, NDUFA2, NDUFAF1, NDUFAF6, NDUFV2, NEBL, NECAB1, NECTIN1, NECTIN3, NEK2, NEUROG2, NF1, NFE2L1, NFE2L2, NFKB1, NIPA1, NKD1, NLGN4Y, NNT, NOL8, NOP14, NPEPL1, NPEPPS, NPIPB3, NPPA, NPSR1, NR1H2, NR6A1, NSUN5, NSUN6, NT5C3A, NTM, NTN5, NUDT13, NUDT4, NUP107, NUP37, NUTM2E, OLFML1, OR1B1, OR4F16, OR4F29, OR4F3, OSBPL10, OSER1, OTOA, OTULIN, OXCT1, P3H2, PABPC1L2A, PANK2, PAPOLA, PAQR5, PARD3, PARG, PARL, PARP2, PAX5, PAXBP1, PAXIP1, PBX4, PCDHB3, PCED1B, PCGF1, PCMTD1, PCSK6, PDCL, PDE2A, PDK1, PDX1, PDXDC1, PEAK1, PEBP4, PEDS1-UBE2V1, PEF1, PELI3, PELP1, PEX5, PFDN5, PFKL, PGAM2, PGM5, PHACTR2, PHF20, PHKA2, PI4K2B, PIEZO1, PIK3R3, PIK3R5, PILRB, PIN1, PINX1, PITPNB, PITRM1, PKD1, PLCD1, PLD2, PLEKHB2, PLSCR3, PMEPA1, POFUT2, POLD4, POLE4, POLR1H, POMT1, POPDC3, PPM1E, PPM1J, PPP1R16A, PPP1R21, PRICKLE1, PRKAG2, PRKAR2A, PRP4K, PRPF19, PRR7, PRTG, PSMA5, PSMB8, PSMD7, PSMF1, PTDSS2, PTGER3, PTGR1, PTMA, PTPN21, PTPRE, PTPRG, PTPRM, PTPRN2, PUS1, PVRIG, QKI, RAB11B, RAB2B, RAB3C, RABGAP1L, RABL2B, RAD51, RAET1E, RAET1G, RALY, RARA, RASAL2, RASGRF2, RASGRP3, RASSF8, RB1, RBAK-RBAKDN, RBBP6, RBM26, REXO4, RGL4, RGMB, RHBDL2, RHOU, RIPOR1, RMI2, RNF11, RNF32, RNF34, RNF4, RNF43, RNPC3, RNPS1, ROGDI, RPH3AL, RPL17, RPL26L1, RPL30, RPL34, RPS2, RSBN1L, RSKR, RTCA, RUFY1, RUMY2, RUMY4, RUNX2, RXFP1, RXRG, SACK1A, SALL1, SAP30L, SASS6, SAT1, SBF2, SCG5, SCHIP1, SCIMP, SCNN1D, SCOC, SEMA5A, SENP5, SENP8, SEPTIN5, SERHL2, SERPINE1, SESN3, SGMS2, SGSM2, SH3GL3, SHC3, SHPRH, SIKE1, SIN3A, SIPA1L1, SIRT5, SIVA1, SKIC8, SKOR1, SLC12A5, SLC16A1, SLC19A3, SLC1A7, SLC25A18, SLC25A24, SLC25A28, SLC25A34, SLC25A39, SLC25A5, SLC25A53, SLC26A4, SLC28A2, SLC2A1, SLC2A13, SLC35E2B, SLC35F3, SLC35G2, SLC38A2, SLC3A2, SLC41A3, SLC45A4, SLC4A8, SLC6A12, SLC6A13, SLC6A15, SLC71A1, SLC7A11, SLC8A1, SLC9A3, SLC9A7, SLIRP, SLIT2, SMARCAL1, SMG1, SMG7, SNAI3, SNAP23, SNAP25, SNAPC2, SNCA, SND1, SNED1, SNRK, SNTG2, SNX10, SNX29, SORD, SOX2, SP2, SPDYE1, SPECC1, SPNS2, SPOPL, SPRYD7, SRD5A3, SREBF2, SRGAP1, SRGAP3, SRRM2, SRRM3, SRSF6, SSRP1, SSTR5, ST3GAL3, STAG3, STAR, STAU2, STIM2, STK4, STRC, STRIP1, STUB1, STX16, STX17, STX3, STX8, SUCLA2, SUN2, SUPT4H1, SV2C, SYAP1, SYCE1L, SYNJ1, SYT1, SYT9, TAC3, TAOK1, TAP1, TAPT1, TAT, TBC1D22A, TCERG1L, TCL1A, TCP10L, TDRD7, TDRKH, THAP7, THBS3, THOC3, THSD4, THY1, TIAM1, TIPARP, TM4SF19, TMC3, TMCO1, TMCO6, TMED4, TMEM109, TMEM132D, TMEM184B, TMEM191C, TMEM25, TMEM256, TMEM26, TMEM263, TMEM41B, TMEM44, TMEM50B, TMEM64, TMEM82, TMLHE, TMX4, TNFAIP3, TNFRSF6B, TNK1, TNR, TNRC6B, TNS1, TOX, TP53TG3, TP53TG3B, TP53TG3C, TP73, TPBGL, TPRG1, TPT1, TRAF7, TRAPPC1, TRIM37, TRIM73, TRNAU1AP, TRPM2, TRPV1, TRPV2, TSNARE1, TSNAX, TTC36, TTYH2, TUT1, TWSG1, U2SURP, UBAC2, UBB, UBE2D3, UBE2D4, UBE2E2, UBE2S, UBE2V1, UBL7, UBR5, UCHL1, UMODL1, UNKL, UPK1A, USP12, USP30, USP39, UTY, UVRAG, UVSSA, VAC14, VASH1, VIRMA, VPS13C, VPS33B, VRK1, VSX1, VTI1A, VWA1, WASL, WBP1, WDR24, WDR25, WDR74, WDR81, WDR86, WDTC1, XKR6, YAE1, YIPF1, YPEL2, ZACN, ZBTB1, ZBTB37, ZBTB46, ZC3H12A, ZCCHC14, ZCCHC17, ZEB1, ZEB2, ZER1, ZFHX3, ZFPM2, ZFTA, ZGPAT, ZGRF1, ZIM2, ZMIZ2, ZNF205, ZNF213, ZNF230, ZNF248, ZNF267, ZNF275, ZNF283, ZNF345, ZNF385A, ZNF483, ZNF497, ZNF566, ZNF57, ZNF674, ZNF688, ZNF785, ZNF821, ZNF829, ZNF862, ZNRD2, ZW10

Column: pone.0126566.s004.xls-LBH589_vs_Blank_down-Unnamed_18
Caption: which 8135 were differentially expressed in LBH589-treated SK-NEP-1 cells (Fig 6C, S3 Dataset and **S4 Dataset**)  Differentially expressed LncRNAs downregulated in SK-NEP-1 cells treated with LBH589.(XLS)  Click here for additional data file
Genes (900): AASDHPPT, ABCA3, ABCC5, ABCD4, ABLIM2, ACAA1, ACACA, ACOT11, ACSF3, ACSM5, ACTA2, ACTBL2, ADAM20, ADAM21, ADAM9, ADAMTS9, ADGRD1, ADNP, AEBP2, AGA, AGAP3, AGK, AHI1, AIDA, AKAP13, ALDH1A2, ALDH1A3, ALDH1L2, ALX3, AMFR, ANKEF1, ANKRD10, ANKRD11, ANKRD37, ANKRD45, ANKS3, ANP32A, ANXA2R, ANXA5, AOAH, AP1G2, APBA1, APBB1, APBB2, AREG, ARHGAP23, ARHGDIA, ARHGEF35, ARHGEF5, ARID4B, ARIH1, ARMC7, ARPC4-TTLL3, ARSJ, ASH2L, ASIC2, ASRGL1, ATL3, ATOX1, ATP10B, ATP11A, ATP2C2, ATP5MC2, ATPAF2, AVL9, BAALC, BACE1, BACE2, BACH1, BANP, BAZ1A, BAZ2B, BBS4, BCAR3, BCAT1, BCL2L1, BDNF, BHLHE40, BID, BMP8A, BOLA3, BRD1, BRI3BP, BRINP3, BUD13, BZW2, C10orf95, C12orf56, C15orf61, C1RL, C22orf39, CALHM1, CALHM2, CAMK4, CAMTA1, CAMTA2, CAPN1, CARD14, CARD16, CARD8, CASP1, CBY1, CC2D2B, CCDC85A, CCND2, CCNDBP1, CD27, CD44, CD48, CD58, CD63, CD68, CD81, CDC27, CDC42BPB, CDH13, CDK14, CDK2AP1, CDKN2B, CEBPA, CELF2, CENATAC, CENPV, CEP170, CERS2, CFAP100, CFAP52, CFL2, CHD1L, CHD2, CHFR, CHKB, CHMP1A, CHRNA7, CHRNB3, CHST6, CIITA, CIRBP, CKAP4, CLCA4, CLCN7, CLK1, CLNK, CLRN1, CLSPN, CLSTN2, CMPK1, CNDP1, CNN3, CNOT10, CNPY2, CNTNAP2, COG5, COG7, COL4A3, COPB2, COXFA4L2, CPT1B, CRADD, CREB1, CRHR1, CRPPA, CRYM, CRYZ, CS, CSMD2, CSRP1, CTAGE4, CTBP1, CTNS, CUL4A, CXXC4, CYP19A1, CYP3A5, DAB1, DAPK1, DARS1, DCAF8, DCDC1, DCHS1, DCUN1D1, DEAF1, DENND11, DEPDC1, DHRS13, DHRS4, DHRS4L2, DHX29, DIAPH3, DIP2A, DIPK2B, DIRAS3, DIS3L2, DLEC1, DLG1, DLGAP1, DLX6, DMAC2, DMAC2L, DNAAF8, DNAJA4, DNAJC27, DNM3, DOK6, DPH5, DPH6, DPM1, DRC8, DRD2, DSG1, DSG4, DTYMK, DUS4L, DUT, DYNLRB2, EBF1, ECD, EDIL3, EGFLAM, EIF1B, EIF4E, ELFN1, EMC6, ENG, ENOX1, ENTPD3, EOLA2, EPB41L4A, EPCAM, EPHA5, EPN3, ERICH3, ETV7, EXO5, EXOSC10, EYA4, EZHIP, FABP5, FAM151A, FAM170B, FAM174B, FAM184B, FAM193A, FAM194C, FAM20A, FAM219B, FANCL, FAR2, FARP1, FAS, FBXL13, FBXL22, FBXO24, FBXO43, FBXW8, FEM1B, FGF1, FGF11, FGGY, FKBP1A, FKBP4, FLG, FLG2, FMC1-LUC7L2, FMR1, FOXJ1, FOXM1, FOXN3, FOXO6, FOXP1, FOXP4, FRG1, FSTL4, G0S2, G3BP1, G6PC3, GABPB1, GABRA6, GAD1, GALNT2, GALNT4, GALNT7, GAPDHS, GAREM1, GATA2, GDNF, GLDC, GLIPR1, GNAS, GNG12, GNG5, GNPDA2, GPAT4, GPR65, GRIN2A, GRM4, GRPR, GSTCD, HAND2, HAPSTR1, HAS2, HAUS1, HCN1, HDGFL3, HEXIM2, HIF1A, HIKESHI, HINT1, HIVEP1, HLA-A, HM13, HMGA2, HMGN3, HNF4A, HOXC10, HOXC11, HOXC4, HOXC5, HOXC6, HOXC9, HOXD3, HSD11B2, HYCC2, HYDIN, ICA1, IFITM2, IFITM3, IFT140, IGF1R, IKBKB, IL18RAP, INO80D, IP6K2, IPO13, IPO4, IQGAP2, ITGB1, ITGB2, ITPA, ITPR2, ITPR3, IZUMO3, JAK1, JAM2, JAZF1, KAT6B, KBTBD11, KCNB2, KCNE3, KCNG1, KCNIP1, KCNJ15, KCNJ4, KCNMA1, KCNMB1, KCNMB2, KCNN3, KCNRG, KCNV1, KDM1A, KDM5C, KHDC1, KHDRBS3, KIF20B, KIF26B, KIFC1, KIZ, KLF6, KLHL27, KLRC4-KLRK1, KLRK1, KMT2E, KRT23, KRT39, KRT73, L3MBTL2, L3MBTL3, L3MBTL4, LAMA5, LDHA, LEO1, LEPR, LHX4, LIMD2, LIMS3, LINGO1, LIPA, LIX1L, LLGL2, LMF1, LMX1A, LMX1B, LOXL1, LPGAT1, LPIN1, LPIN2, LRATD2, LRFN2, LRP11, LRP8, LRR1, LRRC75A, LRRC8C, LRRK1, LSAMP, LSG1, LSM3, LUC7L2, LUZP1, LY6E, LYPD1, LYZ, MACROD1, MACROD2, MAGI2, MAL2, MAMDC2, MAN1B1, MANEA, MAP3K14, MAP3K4, MAP4K3, MAP4K5, MAP6, MAPK6, MAPT, MARCHF10, MARVELD1, MARVELD3, MATR3, MBP, MCMDC2, MDK, MDM2, MEAF6, MED11, MED14, MEF2C, MEIS1, MEIS2, MELTF, METTL4, MFSD11, MIA3, MICOS10, MICOS10-NBL1, MIDEAS, MLLT6, MME, MMP2, MORC2, MOSMO, MPC1, MPC2, MPDU1, MPDZ, MRPL44, MRPS2, MRPS9, MSANTD2, MSL1, MSR1, MSTO1, MTA1, MTHFD2, MTHFS, MTRFR, MUC12, MUC20, MYCBP2, MYNN, MYO1D, MYO9A, MYOZ3, MYRIP, MZF1, MZT2A, NAALADL2, NAF1, NAIP, NANOS3, NAPA, NARF, NAXD, NBPF14, NCAM1, NCKAP5, NCKIPSD, NDST1, NDUFB2, NDUFS1, NEGR1, NEK11, NETO1, NEU4, NHSL1, NIPA1, NKTR, NKX2-2, NMNAT3, NNT, NOP56, NOTCH1, NPIPB3, NPSR1, NQO2, NR2F2, NR6A1, NRSN2, NRXN1, NRXN3, NSUN2, NT5C, NT5C3B, NTM, NUP107, NUTM2A, OAZ2, ODAD2, OGFR, OPLAH, OR2A1, OR2A42, OR2A7, ORC2, OSBPL10, OSMR, OVOL1, OXA1L, P2RX4, P2RX5, P4HA2, PAK5, PANK1, PAX8, PBX2, PCBP1, PCBP2, PCBP3, PCDH9, PCDHA1, PCDHA10, PCDHA2, PCDHA3, PCDHA4, PCDHA5, PCDHA6, PCDHA7, PCDHA8, PCDHA9, PCED1B, PCOLCE, PDCD6, PDE4D, PDE4DIP, PDE5A, PDE6B, PDGFC, PDIA5, PDPK1, PDSS1, PEF1, PEX26, PFDN1, PGM2L1, PHLDA3, PITPNM2, PKIA, PKN2, PKNOX2, PKP4, PLEKHA2, PLEKHA6, PLEKHA7, PLXNC1, PNISR, PNP, PNPO, POC1B, POC1B-GALNT4, POGLUT1, POU2F2, POU5F1B, PPA2, PPFIA1, PPFIA2, PPIAL4A, PPP1R14B, PPP1R3B, PPP2R5A, PPP2R5C, PPP4R1, PPT2, PRAC1, PREP, PRH1, PRH2, PRKAG2, PRKRA, PRMT5, PROSER2, PRR4, PRRT3, PSMB7, PTCH1, PTGER3, PTPRB, PTPRD, PTPRG, PTPRJ, PTPRN2, PXN, PXT1, PYCR1, RAB1B, RABGAP1L, RABL2B, RAD51D, RAET1E, RAET1G, RASAL2, RBM12B, RBM5, RBM8A, RBMX, RBP1, RBP2, RC3H1, RCCD1, RCHY1, RCOR3, REC8, REPIN1, REV3L, RFFL, RFX5, RGL4, RHNO1, RHOBTB2, RIMBP2, RIPK2, RIPOR2, RNASEH1, RNF144A, RNF145, RNF157, RNF185, RNF41, RNF7, RNPS1, RO60, RORA, RPLP0, RPRM, RPS6KA2, RREB1, RRM1, RSBN1L, RSRC1, RTN1, RTN4RL2, RUNX2, RYR3, S100A3, S100A4, SACS, SAPCD1, SARNP, SATB2, SBF2, SBK1, SCFD2, SDCBP2, SDK1, SEC14L1, SEC24B, SEC62, SEMA6A, SERF1A, SERF1B, SERPINH1, SET, SETD1B, SGCA, SHISA6, SHMT2, SHROOM3, SIRPG, SIX3, SKAP1, SLC12A2, SLC16A1, SLC17A6, SLC20A2, SLC24A5, SLC25A21, SLC25A29, SLC27A6, SLC2A9, SLC30A4, SLC30A8, SLC35F3, SLC3A2, SLC46A1, SLC9C2, SLCO5A1, SMAD1, SMIM12, SMIM14, SMN1, SMN2, SMO, SNAP25, SNX17, SNX29, SOCS2, SORCS3, SORD, SOX11, SOX12, SOX15, SOX2, SPCS3, SPECC1, SPIN2B, SPIN3, SPINT1, SPNS3, SPOPL, SPPL2C, SPRY4, SPTBN1, SPTBN5, SRD5A3, SRSF1, SRSF10, SRSF2, SSUH2, ST20-MTHFS, ST3GAL1, ST7, ST8SIA6, STAG2, STARD13, STARD7, STAT4, STEAP2, SUN2, SUPT6H, SVIL, SYN3, SYNE1, SYNM, SYT1, SYT13, SYT2, TARS1, TAS2R13, TAS2R14, TAS2R19, TAS2R20, TAS2R30, TAS2R31, TAS2R43, TAS2R46, TAS2R50, TAX1BP3, TBC1D24, TCF7L2, TENM2, TENM4, TEX26, TEX264, TFAM, TFAP2A, TFIP11, TGFB2, TGFB3, TGIF2, THSD7A, THTPA, TIAL1, TICAM2, TIMM9, TIPE3, TK2, TLK2, TM4SF1, TM7SF3, TMED7, TMED7-TICAM2, TMEM102, TMEM11, TMEM147, TMEM150C, TMEM154, TMEM161B, TMEM165, TMEM184C, TMEM204, TMEM209, TMEM220, TMEM222, TMEM254, TMEM44, TMEM64, TMEM98, TMPO, TMPRSS6, TMPRSS7, TMX2, TNFRSF10A, TNFSF10, TOMM20L, TP53, TPCN2, TPM1, TPM4, TRAF3IP2, TRAM2, TRHDE, TRIM13, TRIM52, TSHZ3, TSKU, TSPY4, TTC39C, TTLL3, TUBA4A, TYW3, UACA, UBA5, UBB, UBE2E1, UBE2I, UBQLN1, UBTF, UFSP2, UGT3A2, ULK4, UNK, UPRT, UQCC2, USP3, UTY, VIM, VLDLR, VPS33B, VPS53, VRK2, VWA8, WARS2, WDR13, WDR4, WDR86, WEE2, WIPF1, WLS, WRAP53, WWOX, XAGE1A, XAGE1B, XPA, ZBED3, ZBED5, ZBTB1, ZBTB20, ZBTB37, ZBTB47, ZDHHC4, ZEB1, ZEB2, ZFHX4, ZFP2, ZFPM1, ZFYVE28, ZMYND10, ZNF197, ZNF205, ZNF211, ZNF232, ZNF260, ZNF337, ZNF346, ZNF354A, ZNF354B, ZNF407, ZNF480, ZNF513, ZNF521, ZNF540, ZNF571, ZNF593, ZNF598, ZNF610, ZNF630, ZNF710, ZNF790, ZRANB2, ZSCAN12
